Paper: PMC10897452
Source: Rummagene, which extracts columns of genes from supplementary tables. Genes are given as human symbols even where the study used another organism, and not in the table's order.

Column: 41598_2024_Article_55377.nxml-Table_1-Genes
Genes (5): GAPDH OXTR VEGFA NOG LEF1
